Paper: PMC11362465
Gene lists read by software from the paper's tables and supplementary files (Rummagene). Names were converted to human gene symbols, whatever the organism studied; row order is not kept.

Column: 12672_2024_Article_1270.nxml-Table_1-miR-98_target_gene
Genes (33): IGF1R, PAK1, HMGA2, CTHRC1, XIAP, TP53, EBF1, MAP4K4, PBX3, TGFBR1, CCND2, ADAMTS8, CPEB4, STAT3, MAP4K3, E2F1, TWIST1, DUSP1, EZH2, HECTD4, SALL4, CLDN1, HK2, ITGB3, E2F5, IL6, IL10, ALG3, MAPK6, IGF2BP1, AKR1B10, BCAT1, IGF2
